Paper: PMC12132246 (part 5 of 10)
Source: Rummagene, which extracts columns of genes from supplementary tables. Genes are given as human symbols even where the study used another organism, and not in the table's order.

Column: media-2.xlsx-LibraryDIA_1__DIA-NN_R1-Supplemental_Data_S1_Single-run_result_LibraryDIA_1__DIA-NN_Replicate_1
Genes (2218): POTEI HMGA1 MED18 RAB7A DCTN2 SMG9 USP39 METTL1 ALDOA CRIM1 CTNNB1 GIPC1 FOXK1 RRM2 ADH5 CUTA ALDOC CTSB PSMA4 SEPTIN7 MON2 PYCR3 TENM2 TNPO3 CBX5 AP1G1 SNAP23 MAP2K2 PITPNA SEC22B MGAT1 DNAJA1 P3H1 OGN EXOSC10 LSM8 CLPB ACP1 EML2 RBM39 ECPAS RMDN1 SF3A1 ABI1 PRKDC QSOX2 ARHGAP12 HNRNPD ATG7 CTBP2 RAP1B SFPQ RPL4 ACOT7 PEF1 SRSF1 FLII CHMP5 DDAH2 ARL3 BCAR1 GBA1 C9 WASF2 RAB1A GNAI3 OGFR ACACA RBM25 SF3A2 PFKL TFRC ITIH3 VTA1 DHX57 SPR A1BG SEPTIN9 OPA1 DNAJC9 MORF4L1 RPL18 CDC40 HARS1 ALDH7A1 SF3B1 EML4 CTDP1 SHMT2 RPS20 NSMCE4A TGFB2 SNX2 HAT1 CC2D1B GSK3A MMP11 CNP PCBP1 CTNNA1 PSMG1 RPL7A ELP2 SEMA3A AK2 FAM3C CSTF2T MGAT5 PYGL DUSP3 CLIC4 PRMT7 PRPF19 DAZAP1 SETD3 SUPT16H S100A11 RAB5C CLEC11A RPL21 G3BP1 MTA1 FIS1 HSPB1 SNRPD1 PSMC5 TRIP10 ARIH1 ARFGAP3 CHAMP1 CKB STAG2 CRLF1 ACO1 HNRNPF RPA1 ATP6V1A PPP2R5D TUBB6 ALS2CL DYNC1LI1 TBL1XR1 LMNA ADAMTS7 EIF4G1 EIF5A2 PPP1R14B SPG21 CCDC6 EIF3D RAB14 RPS18 ATIC MTPN LDHB CAND2 RNASE4 ARHGEF12 WDFY1 DR1 SGTB PCOLCE STAMBP HMGB1 HSP90AA1 NUP50 AP3D1 NUDC IGFBP4 HEXB PHF14 TXN TP53BP1 PRPF4 VPS26B SEC24B DPCD DSTN JPT2 RPS5 MAPK3 NUP88 DDX1 NCAPH COPS5 NOTCH3 MSN AKAP8L MDC1 PPM1F MAP2K1 CPSF3 GANAB TBC1D15 EML3 ATG4B WDR13 GAPDH EEF2 SRC GNB2 SRPK1 WDR11 SUPT6H F10 BAZ1B PARN NAA25 TBCE MMP14 ADGRE5 CACYBP MAP1S SERPINF2 INF2 LCAT GARS1 CTSV VPS26C EXOSC1 PSMG2 SPAST SMAP1 FKBP5 INTS4 LZTFL1 ASPSCR1 DCUN1D1 TUBA1A OLA1 SH3GLB1 MARCKSL1 ABRAXAS2 GFUS C1QL4 CNOT3 PPA1 QRICH1 ANGPTL4 GPRIN1 EXOSC4 DBNL NPM1 COPS8 THOC3 RFC2 CHST11 CBX1 RPS19 UFD1 HMGB2 EFTUD2 TPR GTF2F2 CMPK1 IPO7 TRIP12 HNRNPM ARB2A PPP1R12A TARS1 NUMA1 NUP155 LYPLA1 PACSIN3 HLA-A COL6A1 RHOA DPYSL2 TPD52L2 RPS6KB1 ZFR SNX9 SNX6 RELA S100A10 PSPC1 CAPN2 GCA SYNE2 HINT1 NT5C2 SH3PXD2B PUM1 UBAP2L HBB PAM ATG16L1 MAPK11 RPIA WDR70 CRKL TRNT1 MASP1 AP3S1 TUBGCP3 EIF2S1 EIF3G RBM22 PAFAH1B3 ARPC2 PPIE COPE RPL3 GAPVD1 PPP6R3 PPFIA1 MCM4 COPS7B COTL1 DST RPL13A VPS36 CAPZB EXOSC6 TCP1 XRN1 SNX1 PLCG2 ATP5F1B HSP90B1 CCDC25 FAS RPL28 SMARCB1 RTBDN ACTC1 CXADR PPM1B THOC1 HTT ADISSP FASN ILK TUBB2B SCYL2 S100A4 PARP1 RAC1 HMOX1 NPEPPS STK24 L3HYPDH EEA1 SEPTIN3 RANGAP1 AP3B1 UCHL1 ATP6V1B2 BLVRA MCMBP SNX3 GPD1L CHMP4A PIN1 PPIL1 ERI3 RTN4R XPO7 CUTC PPP2CA ITGA6 DNAJC17 DDX3X PSMD2 PWP1 LTA4H ORC2 SF3A3 PSMF1 GART KHDRBS1 GSTO1 PPP1R21 QARS1 TGOLN2 USP14 TRMT1 BAG2 EIF3E POLR1C WDHD1 WBP11 CDC42BPB GLMN CNOT7 TSG101 ISYNA1 SEPTIN8 H3-3A ARNT PPA2 RBM17 SNU13 ALDH9A1 PITPNC1 RBBP7 CERT1 UTP15 ADGRL2 NUDT21 CS COPS2 APOE PRPSAP2 HSPA1L MCM2 LARS1 PSMD5 IDH2 BDNF UAP1 RPL9 RMC1 KRT9 SACS TIPRL PDLIM7 IGF2BP2 PLOD1 ELOB LDHA RTCA ESYT1 INTS13 ZMYM3 USP7 NAP1L1 ELOC G6PD TRIM47 USP48 VPS52 DDX17 HSPA4L RAI14 TRAP1 AHCYL2 ARFIP1 BOLA2 AGRN CRYL1 F2 MSH6 GEMIN5 IRF2BP2 TGFBI LFNG COL3A1 CORO7 COPG2 CAMK2D DCTN3 EPHA7 C5 COPS3 PGLS RPL27A ME2 POLR2A CLASP1 PPP1R7 EIF3A IFT27 TSN PLAU ACAT1 PPP1CC GAK PPIA RPLP1 RPS8 YTHDF2 FBXO22 RUVBL2 GNA13 ARL8B CCT7 HYOU1 ATP6V1H BZW1 EIF3C EHD4 GALE FKBP1A SARS1 NELFA PIN4 NFATC2IP RUFY1 PAPSS1 ARCN1 RARS1 AIMP2 MTMR6 MCM3 GLO1 BTF3 PDS5B CHMP1B SNX27 SSBP1 RRAS WBP2 SHMT1 AAK1 PDCD6 RCOR1 SRRM2 SMARCC1 GLG1 HSD17B4 PUS1 GNPNAT1 IPO9 NOP2 CTPS1 DNAAF10 KRT1 EIF4E2 ADRM1 METTL5 SNX12 EIF4A2 TBCA DUSP12 SMAD4 IDE WFS1 MED11 RPS16 DNAJC7 ATL3 PLXNB2 ANXA1 BRK1 MED1 SMS KIF11 HSPD1 CPSF1 PRRC2C METAP2 EIF4E PCOLCE2 PLEC RPL30 NMD3 ARL8A GCFC2 NT5E RAB3GAP2 ITIH2 COPS6 UBE2O UBXN7 SZRD1 HNRNPA3 NIT2 MTA2 PSMD11 HS1BP3 SORD NAMPT RPL13 DPYSL4 MRTO4 STK26 BABAM2 DDI2 NHEJ1 UTRN CFAP298 CAPZA1 UBE2E1 UBE2Z PITRM1 RTCB UFL1 DOCK1 ISG15 DRAP1 PDS5A UFC1 WDR18 HNRNPR BRD4 CTBP1 RANBP2 PCNA EPB41L2 A2M PSMB2 TBCD CCDC80 PRIM1 ARHGAP1 SWAP70 ILF2 DCAF7 CNOT4 PTPN23 NOP58 ANKRD17 SEC24C ACTR10 TALDO1 SF3B3 STRN NSUN2 EPN2 ENAH PTPRF RCC1 PHF5A PCNP WDR47 LMNB1 TCEA1 MYL6 COPB2 ST3GAL5 AHSG KNG1 USP5 PHF6 LUC7L3 EIF3J SBNO1 LGALS1 CUL4A KDM1A CARM1 NSFL1C RUVBL1 ANXA5 AHCY ATP6AP2 CLASP2 DYNC1I2 LUZP1 NAA50 PRPF6 EIF2B2 TFIP11 RNH1 HDGF SLTM SUB1 ZC3HAV1 RNPS1 PLOD2 TOP1 PDLIM1 SRI IGFBP3 RECQL PGAM1 MTHFD1 CAPRIN1 ANXA2 CAP2 PDLIM5 CHRAC1 PZP GSN WDR36 ACTL6A TRA2B UBTF LHPP AIP BAG5 U2AF2 TOP2A TBPL1 CSE1L CNN3 MVB12A RPL36 AQR UNC45A PFKM LYPLA2 NRDC GGH SF3B2 PPP2R1A IPO8 CUL3 ACIN1 EIF4H RPRD1A CD109 KPNB1 CPSF2 PSMD7 ATP5F1A FGF20 TSLIG3A RACGAP1 TIMP2 COL1A2 GC RTN4 HUWE1 CCT4 RPLP0 IGF2R ANKRD28 GTF2F1 KIF2C EIF1AY USP24 IRF2BPL ST13 DRG1 CUL1 TPD52 GET3 PAIP1 NAE1 RPRD1B ENO2 RPL11 TJP1 DCK CNDP2 PSMD10 PGM1 MARCKS TXNL1 TRAPPC3 SNF8 MZT1 ACOT11 GRN CDC37 VPS4B EIF1AX APLP1 AKAP12 COIL PNN MIF VARS1 UBA1 KRT5 COL1A1 PRDX6 KDM4A HIP1 SRSF6 GRHPR RPS2 MED4 GSTP1 LRRC40 OLFM2 NPLOC4 XRCC1 PLAT STRBP UBE2N CD81 ASMTL H1-10 MGMT ARF5 MDK VPS16 PCID2 FSTL3 SEC13 PSMB3 KIF1A CLIC1 TUT4 FLNC POLR1A STAM2 PSMA6 NMT1 UBE2T B4GALT4 NUCKS1 GDF15 EXOSC2 TSNAX EIF4B ARHGEF7 SERPINB6 SDHA LAMB1 VPS33A HSPH1 DHX15 EHD1 ZNF207 RRP12 TMEM132A DNAJB1 CAVIN1 PYM1 CBFB DTYMK KLC2 ARL6IP1 AK3 QSOX1 SNX17 USP11 TRIM28 GNB1 SEMA3F RPL35A ACAA2 SNRNP200 POLD2 NDRG3 OTUD6B ANXA6 ZNF428 RCCD1 ELAVL1 FXR2 COPZ1 COPS7A SRP68 QKI PFAS ADAMTSL1 RPL18A LRRC59 CPNE3 CPNE1 FUS ZW10 H4C1 HNRNPLL SRSF3 NUTF2 WDR77 GSTK1 UBE4B CWF19L1 AKAP8 DARS1 RPS11 TOMM70 PCBP2 TUBB4A TDP1 SLK TATDN1 FAHD1 CFL1 RNF7 HPF1 RTL9 PRPF40A FAT1 DIABLO RPLP2 ANXA11 PSMC2 UCHL5 PCM1 SUMO1 CAST NAPA TXNDC5 HNRNPA2B1 FGG NME1-NME2 VAPB BCLAF1 CHST14 TWF1 SMG8 KPNA2 LRRFIP2 GGA3 PTPRS EXOSC8 CCT6A AHNAK2 SNRPA MAPK1 TKFC LSM7 MCM5 RRM1 PSMB5 FJX1 LCMT1 MBNL1 KARS1 TENM3 PLPBP FTO NUFIP2 NUCLEOLIN DCTN5 ARFGAP2 EEF1G HOOK3 ITPA SARNP VPS29 FKBP4 SMARCD2 GNA11 DCTD VBP1 RIC8A FMR1 PLCG1 WDR87 SMAP2 SGTA UBLCP1 CPOX MVD CASK RERE NCAPG GNPTG THYN1 EIF2A ARPC1B MAGEA4 PDGFC LSM6 TYW3 METTL3 SNX5 XRCC4 SAFB RRBP1 MT1X TES AGO2 ESD PPP1R8 PTPN11 SEC23A OGFOD1 UBE4A PPIF EGLN1 ACO2 NUDT4 NACA PHF3 SNRNP40 DYNLL1 RPAP3 ZC3H14 SIRAL1 PDIA6 EIF4G3 BAG3 GTF3C3 NUDCD2 CHD4 VAPA ABHD14B DHX36 CBL PDAP1 PSMD8 CHEK2 MYG1 THY1 DPH2 MPRIP PRKG1 PSMB1 PDCD6IP TUBA4A HNRNPA1 NAA20 CYRIB HAGH CWC27 PIK3R1 AP3M1 NCKAP1 DHX8 PAFAH1B1 TCERG1 COG4 NACC1 MAEA SRP9 ATXN10 EXOSC7 NRBP1 MAP7D1 BZW2 HSPA5 FN3K LPP RAVER1 PRPF8 PRMT1 CCAR2 UXT VCP THRAP3 POLA1 CORO1B TPT1 PHGDH ATP6V1E1 PPP2R2A SRSF7 MCTS1 CLSTN3 THBS3 KRT2 HNRNPAB CNN2 TWF2 PPP1CB TMA7 GPS1 SEMA3C RAD21 TNPO1 GALK1 EEF1B2 PDCL3 SND1 NAGK ILKAP XPNPEP1 MDH2 SERPINC1 METRNL RPS12 IAH1 RPL24 NAA10 HNRNPK BAIAP2 PARVB GOLGA3 VAC14 PPM1G TBCC AP2A2 TRAPPC6B RAP1GDS1 OGA DDX42 CFDP1 GCLM PSMD9 FXR1 POP1 CXCL6 NUDT9 C11orf68 PSMD4 UGP2 FAM91A1 NRG1 MYH9 H1-5 CDK1 DPP9 GYS1 MVB12B TEX30 RNF20 PPFIBP1 TAOK1 HCFC1 CAD LYN TSLIG3B VCL NELFCD PRKAR1A FUBP3 EIF5 CRYZ ADGRG6 RPL14 SMC3 PTBP2 CDC73 UMPS PFKP TRMT112 GMPS KDM3B DPH5 CUX1 PTPRZ1 COG6 MYCBP ANKFY1 SMC2 TRMT61A RCL1 ACAT2 HNRNPUL2 GNAI1 STXBP1 MINDY3 LAMC1 PLS3 RPS24 PKN1 DHX9 EIF3I PRPSAP1 TKT NUP58 SDCBP PPT1 DYNC1LI2 GTF2I TBC1D13 PLCB3 HDLBP ITIH4 ATXN2L CCDC43 AAR2 SEPTIN10 CIAO3 PM20D2 LUC7L2 CDV3 CSDE1 RBM12 PHACTR4 LNPEP POLR2L GATAD2B PFDN4 CDK17 EFHD1 ADSS2 DENR PSMA7 ELMO2 APPL1 EIF2AK2 GTF3C5 DDX39A RTN4RL1 PABPC1 RPL27 PRDX4 CRIP2 OXR1 SRP72 JPT1 RBM27 PTBP1 ECHDC1 RBM10 USP9X ATG3 VASP HGH1 EIF4A1 MYH10 UBE3A PRKCA ETF1 UBE2K RBBP4 SF3B4 GSPT1 MET PSMD6 SEC31A STAT5B HBA1 RPS3 USO1 PPP4R3A MYH14 SCLY GNAI2 LSM12 RABEP1 FUBP1 LSM3 EED ARPC4 RPL19 NAA15 CEP97 CCT5 CHEK1 SPTAN1 SPAG9 LARP7 RAB4A GAMT PELO SF3B5 KLC1 MACF1 HAPLN3 H1-0 SEC23IP BOP1 HNRNPC PPME1 PBK MOV10 KPNA6 DHX16 STRN3 PRRC2A ARL2 FBLN1 EIF2S3 PSMB4 SNRPB2 COMMD3-BMI1 LUC7L STX7 ITIH1 UACA YARS1 RPSA WNT16 TLN1 CRYZL1 SERPINH1 TOM1L1 FEN1 MED23 PATL1 AGAP3 NEK9 PBDC1 HSPG2 EIF2B4 PA2G4 UBE2L3 VPS28 PFN1 AFP MEX3D AP2M1 SNAPIN CMAS UBQLN1 ROCK1 STUB1 PAAF1 DCTN1 MRE11 SNRPF PRIM2 ABCF1 PES1 RNF114 SMARCD1 FARP1 NUP62 CKAP5 EDF1 ACTN1 BDH2 NFYC YWHAG MSH2 IRGQ GOLGB1 TFPI MED25 EXOSC5 UBL4A HMCN1 EIF3K AP1M1 COPS4 UBR4 DNM2 CNOT1 DEK HNRNPU RAB6A ARHGEF1 FMOD GNAS NUCB1 UBQLN4 MRI1 NUDT5 XPO1 RTF1 CCT3 STAM MTAP KPNA3 CFI SEPHS1 CSTF3 HNRNPUL1 YKT6 RALY LASP1 HMGA2 PTK2 PPAT BUD23 BAIAP2L1 RPS25 SNRPE ACLY DLG1 RPS26 UPF1 SCAF4 ROCK2 DYNC1H1 INPPL1 FNTA PPP6C EMG1 MID1 NCBP1 RPUSD2 NEDD1 B4GALNT1 SRP14 DCPS SHC1 EP300 PSME2 COMMD3 DIAPH1 RPL35 PRPF38A PAPOLA PPWD1 CHMP1A WDR5 GINS4 ETFA TOP2B SMU1 XRCC6 RPS13 CLEC3B CYCS THBS1 AP2B1 PARK7 COCH RPS6 AK1 TFCP2 EXOSC9 BUD31 RSU1 CSRP2 AMPD2 CARS1 GSTM3 RPS4X PSMD14 KIF2A ATP6V1C1 PRMT3 ITGB1 NASP LDLR TM9SF3 DNAAF5 YLPM1 TBC1D24 PAICS LIN7C NUDCD1 SSRP1 RABGGTA DRG2 BASP1 NIBAN2 RPL17 SUPT4H1 EIF3F ROBO1 RPAP1 OTUB1 EXOC5 ICAM5 CNOT9 TSC22D2 PGM3 GET4 PAF1 AP1S2 POLR2E DNMT1 RNASEH2A AFDN CCT2 G3BP2 PSAP PFN2 CCT8 TIGAR RPL37A DDB1 DOCK7 CENPV CDC42 HSPA8 PACSIN2 APEX1 TIAL1 ETFB NECAP2 LRRC47 PPP4R2 VWA5A RPL29 DYNLT1 SF1 CNPY3 NLE1 SPAG7 AHNAK ATP6V1D THUMPD1 TPM3 SH3GL1 HDGFL3 EIF2S2 UBA6 EEF1A1 LSM4 RABL6 FDPS CHID1 DNM1L PRKAR2A CCNK OTULIN RANBP1 SCFD1 MT1F NARF COL2A1 STK3 PPP2R5E MEAK7 CSTF2 PUS7 HIBCH GYG1 KATNAL1 EML1 ERH LTBP3 EPHA2 DNAJB4 LANCL1 SETMAR CKMT1A STAT1 CHMP3 EIF2B3 ELP1 YBX1 CDK5 GMPPB HNRNPL IGBP1 SRSF11 TUBB3 IWS1 SHPK EIF2B5 AASDHPPT PSMA3 SHOC2 RSL1D1 DDX46 CSTB TRIO RAB21 DNPEP USP8 MTMR9 CHERP VPS33B NAP1L4 CSTF1 CCDC50 UROD RGN BNC2 EIF4A3 EZR SRRT TRA2A HGFAC MAPK14 TP53RK COPG1 ANK3 TPI1 SKIC3 NXF1 PPIH MATR3 FHL2 HP1BP3 VPS35 MAN1B1 UBE2I MAT2B YWHAE STRAP RPL23A TIMM13 DDX6 GNE USP10 DAG1 RPS14 RAD50 PDRG1 CTPS2 HSPA9 DACH1 PLAA SSB SPIN1 NUP205 PSMC6 EEF1E1 DDX39B TUBA1C RPS21 SRM PDIA3 CIAO1 DKK1 RBBP5 OSBPL1A TTLL12 MANEAL DPYSL5 PFDN5 SIN3A COL5A2 NUP93 GTPBP1 PFDN6 CORO1C PSMC1 GPALPP1 TTC1 BUB3 KIF5B CCAR1 UFM1 CLSTN1 CTR9 SBDS IGF2BP3 RPS27A SAC3D1 POLE3 DPF2 UBE2V1 SCRN1 RTRAF ISOC1 SEPTIN11 NARS1 ANKMY2 SH3GLB2 UBQLN2 API5 CUX2 XPO5 PAK4 TRMT5 FMNL2 TBL3 CSNK1A1 TIA1 SNRPD3 ZFPL1 SART3 EFEMP1 QDPR GFPT2 SEPTIN2 IGFBP2 TGFB1 JUP ADSL APP VTN TAB1 MED20 NUP188 SNRPA1 GDI2 VIM POLR1B SMC1A ZYX ENY2 GGA1 ZNF326 VPS26A POLA2 MCM6 UBE2S AIDA STMN1 BCCIP HSDL2 RBM3 FNBP1L EPS15L1 CLU PPP2R1B TK1 MAP4 RRP9 PSMC4 YWHAZ SF3B6 CD9 DNAJC8 BORCS6 APRT PDXK GLYR1 WDR45B RDX RNF2 CD2AP COL11A1 MAPRE1 DDX21 LTF SYMPK CDC123 MON1B EIF3B CHPF SLC3A2 PRNP PLRG1 MOB4 MTDH RAB3GAP1 PALLD PSMD3 MYO1C EXOC7 LTBP4 LRPPRC EEF1A2 COL6A2 CELF1 PTP4A2 RACK1 SYNCRIP DBN1 PSMD12 SRSF9 CPSF7 ARHGAP17 TUBB4B AKR7A2 HIKESHI DDX18 XRCC5 RPA2 C4A SLFN14 NME1 HSPBP1 MBTPS1 STARD10 TCOF1 PCYT1A PSAT1 TSSC4 PACS1 TAF15 BACC1 IPO4 NLN SORBS2 YBX3 PRP4K HERC4 FLNB ATG5 RSF1 OSBPL9 LONP1 GASK1B NCAPD2 MANF NONO CCT6B RPL10A CLUH CLINT1 ECHS1 FARSA GNL1 BSG ANK2 HNRNPDL HK2 HK1 ASH2L PMPCA TUBB2A EPN1 MAT2A FN1 USP15 EIF2B1 AIFM1 ILF3 TRIP13 EPS15 WDR48 TXLNA FBXO2 CAPZA2 RHOC RBM8A CHORDC1 VPS45 TFG PTGES3 CUL4B HSPA13 DDX5 RAB22A WDR1 B3GNT5 ACAP2 CUL5 EFHD2 SRPRA VAT1 CLTA UPF2 TMPO PRDX3 LMNB2 CBX3 ARMC6 TTI1 RANBP3 LRP1 PSMA1 RAB11B PPP5C CFL2 CAB39 HDAC1 PLP2 ZNF706 GRB2 WDR43 EEF1D VPS37C EPRS1 POLR1D PARVA PUF60 PSMD1 IGF2BP1 UBA2 DCXR ACBD3 CIP2A HNRNPH1 PSME1 TUBB PLOD3 ADAR MVP COMP PRKAA1 RPS3A PSIP1 UBE2C NCOA5 IGFBPL1 AP1S1 MOB3A CST3 PKN2 RPS7 IMP3 FBXL18 PRDX1 ESYT2 PSMA2 BMP1 POLR3C FSCN1 MFGE8 RPL6 LRRC57 GGPS1 RPS15A ZPR1 NXN PPID BAX COL5A1 KTN1 SRR NDC80 CIAPIN1 GLA WASL SMC4 GPC1 U2SURP TUBGCP2 BMP4 STXBP3 PRPF31 GSS ADAM10 ARF6 GMPR2 MAPT IQGAP1 PSME3 LIMS1 IREB2 PFDN1 GDF11 POLR1F ST6GAL1 NPM3 BLVRB PPP1R10 RAE1 ADK THOP1 QTRT1 C7 PGGT1B WARS1 EIF4G2 SMARCA1 COMMD8 TIMP1 LARP1 DUT WWOX CLTC PFDN2 CORO1A YAP1 PCMT1 PKM ANG RNMT GCN1 POLD1 TMOD3 XTBD1 DDX23 IARS1 FGFR1 LRRFIP1 STAT3 CAPN7 PPP1CA COPB1 ABCE1 RPL12 MYEF2 C15orf40 VRK1 CMTR1 CFAP20 MPI RPL15 TCP11L1 PMM2 UBFD1 HADH ZRANB2 EIF6 PABPC4 MAPRE3 HMGB3 UBE2Q1 ASNS HSPA4 VAMP7 ANGPT2 PYGB PRKACA NCDN XPOT PSMD13 DHX38 RPL8 CLTB PRKCI DLGAP4 FLNA HDGFL2 MMP10 TUFM ERVK3-1 NIT1 PRPS2 DLD PGD UBA3 PREP TAGLN2 ADNP ZNF622 PGAM5 ACTR3 CNBP CUL2 F5 SERPINE1 EWSR1 HNRNPH3 FAM50A RPL23 PGK1 MAP1B SMARCE1 SKIC8 PPIL4 CSRP1 TLE1 SAP30BP CAPN1 PLG DNAJA2 CRMP1 SAAL1 ACTN4 ALB NHERF1 XRN2 MARS1 RNF152 PRDX5 COL6A3 LAP3 ANKRD40 ENSA EIF5B EIF3H GLRX3 SERBP1 CPSF6 APOH SUPT5H HSPA14 PPIP5K2 SERPINA7 RAB2A STEEP1 ATF6B ARHGDIA GIT1 EDC4 PLIN3 PITPNB CARS2 TPP2 SEMA3D SMCHD1 FARSB UGDH CSK NOP56 TRIM25 RO60 ATRIP CEMIP2 RPL5 NUF2 KRT10 LTBP1 TBC1D5 PPCS AKR1A1 NFXL1 CYFIP1 SUGT1 APLP2 GFPT1 NSF POLR1G POLR2H RCC2 FSD1 DIDO1 TRIM33 ACOT13 RAB6B BAG6 FERMT2 ABHD17A THOC7 DIS3 ALDH1A1 RPS17 SMC6 RPL10 RLIG1 MICAL1 AGO1 COMMD6 ZC3HAV1L ACTBL2 PAFAH1B2 PIK3C3 CC2D1A RNF123 CHD2 MRC2 PSMB7 PDIA4 PAXX SMARCA5 THOC5 RPL22 MPST OGT SAFB2 KPNA4 CAND1 LSM2 SDSL TGM2 NELFE PQBP1 DPEP3 RPL7 HMGN1 AHSA1 OSBP PSMC3 UBE2M ZC3H15 COPA ACTR2 HMGCS1 VPS25 CHMP2A MTM1 MAP2 HSP90AB1 RPS9 OSGEP LOXL2 ELAC2 THOC6 NF2 HSPE1 PSMB6 YWHAQ TARDBP COL18A1 TP53I3 MBD2 ASRGL1 RBX1 CA11 LYPLAL1 RPS23 SHTN1 ELP3 ERP29 LUM GOLPH3 CXCL3 GPHN PRRC1 GABPA CSNK2B MAVS VPS37B PRPS1 RABGAP1 CHST3 GIGYF2 EPHA4 SPTBN1 NME3 BROX LAMB2 VIRMA MCM7 NCS1 RAP2B GPC3 BTF3L4 DCTN6 PNPT1 PLS1 AARS1 HSPA2 NANS AGFG1 GTF3C4 DCTN4 PSMA5 AP1B1 NDUFA8 ENO1 HABP2 MACROH2A1 AIMP1 GALK2 GNB4 NUP54 STIP1 NOLC1 CRK ARPC5 IST1 TOMM20 SKP1 MTREX GRPEL1 POP7 HDAC2 ZFAND1 LRBA ADAT3 SNRPD2 APIP IPO5 IMPA1 MMP15 UBXN4 EIF3M ACTR1A APOB METAP1 IMPDH2 SNRNP70 SEPTIN6 GPI SRPK2 SERPINF1 EIF3L WDR82 WTAP LGALS3 CTNNBL1 C3 AP2A1 SAE1 KHSRP SERPIND1 NIBAN1 PPIB PML FKBP3 PTPN12 RBMX RAN WNK1 ALYREF COL12A1 FBL CAP1 CCN2 TBCB ARID3A ARPC5L LRRC20 POSTN IDH1 CCDC22 PRMT5 DTD1 IGF2 PTK7 HGS PAK2 CAPNS1 SMARCC2 PICALM ARID1A MDH1 TXNRD1 PDCD10 ARPC3

Column: media-2.xlsx-LibraryDIA_1__DIA-NN_R2-Supplemental_Data_S1_Single-run_result_LibraryDIA_1__DIA-NN_Replicate_2
Genes (2038): RAB11B SRPK2 PPP6C PFDN6 CLEC11A BORCS6 RCOR1 RPL3 TSC22D2 NUF2 ZNF326 DIDO1 AFDN ELOC SH3GLB2 RO60 AASDHPPT ARFIP1 CSNK2B USP14 VPS51 NAMPT EXOSC6 WDR82 PGD TCERG1 MOB4 ANKFY1 RAB21 F5 NCBP1 ARIH1 DDX39B CORO7 NOTCH3 PLAU OTULIN FBXO2 CDK1 RPS14 PSMD12 BAX RDX BAG2 FN3K GANAB CTDP1 RPL29 AP2A1 EIF5A2 PRKAG1 IPO4 PRDX4 NHERF1 XPO7 AAK1 HNRNPH3 GPRIN1 CDV3 PLCB3 TM9SF3 SEC23A SDCBP NAPA POLR1B LUC7L SF3A3 GCN1 MYG1 GTPBP1 DDX39A STAG2 HDGF DDX5 ATF6B PGAM1 COL6A3 FUS ITIH1 DDX23 RPL19 WDR70 ELAC2 HAPLN3 UBA6 RPL8 PTPRF RPS16 PFDN4 GPD1L EFTUD2 CNDP2 CUL5 RSL1D1 PRCC CBL SNU13 AKR7A2 ALB CLSTN1 AP1B1 PRMT5 PRMT3 BCCIP EIF5B COL5A2 SNF8 SRP72 VPS4B NME1 RCCD1 ENO3 DCK GNAI2 SHMT1 GIPC1 HNRNPDL PARVA RPL15 MON2 UBL4A CAPNS1 PPIF MAP2 PSMD10 TBCC EGLN1 RPL30 SART3 ANKRD17 RHOA TMA7 MAP1S AHCYL2 TSNAX CAST TAF15 ERP29 DNAJB4 ACACA SRC RPL23A SNRPA1 GNB2 SAC3D1 STX2 WNT16 DBN1 BZW1 LAMP1 CSRP1 RELA SH3PXD2B EPRS1 RBBP4 AP3B1 RCL1 KRT5 PPP1R14B UBA2 SDF4 MSH2 RAP1GDS1 TUBB3 RPL24 SH3GL1 PSMD4 BZW2 TOMM70 IGFALS PHACTR4 PAXX COL6A1 CSDE1 AHNAK TOP2A PCM1 COL11A1 CACYBP CTNNB1 RPS4X OTUB1 MAPK14 LTF TFCP2 NAA25 TXNRD1 UBTF NUCB1 TLN1 PUS7 CSNK1A1 MYH9 ADNP RSU1 UBE2I ERI3 MARCKSL1 LYPLA1 ACTC1 WDR87 ACIN1 AKAP8 SKP1 ETFB POLA1 TRA2A ZNF428 PARG PPP2R2A CUL3 NUP62 RANGAP1 COPS6 POLD2 CAPZA2 PSMB6 EZR YWHAE STAT3 NPEPPS SNX2 STUB1 CTSV MED1 RPS8 ALDH7A1 PRKAR2A UBE2M FLNC PTPRZ1 ESYT1 CHMP5 OGA P3H1 ROCK1 NDC80 S100A4 NOTCH2 MYO1C CFDP1 MARS1 PA2G4 TPD52 STMN1 GPS1 SEPTIN8 RPS5 CSRP2 MBD2 PDLIM5 USP24 SAAL1 SPTAN1 PPA1 NEDD1 DIS3 OSBPL9 PDGFC SMG9 HK2 SRSF1 GNB4 DIABLO SMARCE1 GYS1 NAGK PSMD11 ILKAP ALKBH5 TRIM28 TKFC CNN3 MCM7 FKBP3 HNRNPUL1 LRRC59 ITIH4 DPYSL4 RPS24 ASCC2 RCC2 TES FERMT2 NCKAP1 TATDN1 CBX3 GSTO1 DACH1 KPNA6 RAB5C STARD10 TBCE CUL2 PPP2R5E GDF11 SUPT6H OGFR SNRPD3 ESD NUP214 FAHD1 RHOC ATP5F1B DAG1 NMD3 UBE2N PDCD6 DNMT1 THOC7 RPA2 MID1 AP1S1 ARFGAP3 NPM3 CPSF6 TIPRL TRAPPC3 LRRC40 EIF4B CKAP5 SNX6 SERBP1 PKM ARHGEF1 NIT1 PSME3 ZMYM3 PPCS APOE NAA10 COPS5 SMAD4 RPRD1B DLG1 IDE RTCA PPIL1 ABHD17A RTN4 CCT4 ARHGAP12 NIBAN1 COL6A2 ALDH1A1 RPSA HGS POLR3C AP1S2 GTF3C5 NT5E GAPVD1 HCFC1 LIN7C EXOSC10 RBM12 DPH2 GTF2F1 EDN1 DHX36 PDIA6 DPYSL5 ACOT13 FASN EEF1A1 ADH5 ABI1 ICAM5 CXADR C1QL4 LYN SAE1 SNRPE ASMTL PCMT1 PNN B4GALT4 SNX3 SF3A1 TUBB6 LOXL2 PGGT1B SPTBN1 WASF2 DCTN5 DPH5 CCNK RPS3A CPSF3 EIF2S1 MAPK1 SRSF7 ACLY UFD1 MED25 SUPT16H RPS11 CNOT3 CCDC25 SPG21 SNX1 ARF4 HSP90AA1 VARS1 ELP1 CRYZ PDAP1 TAB1 VPS16 INPPL1 CENPV POTEI DDX17 GSK3A ACTR1A APIP UBE2O HUWE1 MAPRE1 PSMA1 WDFY1 GSTM3 POLE3 SERPINA7 CCAR1 CDC73 AIP SBNO1 WBP11 KPNA2 UBE2T HSPA9 CDC42BPB UBA3 PRDX5 ELP2 MASP1 SHTN1 SERPIND1 FEN1 MCM5 CAB39 CAND2 EPN2 EXOSC8 IMPDH2 ANGPTL4 BAG6 CLUH RRAS APP RPL9 UBA1 PPME1 AKR1A1 SNRNP200 NUMA1 HEXB RTF1 PELP1 PSMA2 F13B SMARCA5 RTN4RL1 MCM2 LMNA ENAH CNP SRPK1 AP2A2 AP2B1 CS HAGH MED20 SNX12 RBX1 SF3B2 PHF6 DPYSL2 EIF3D PITPNA LRBA TOLLIP PPM1B RPL11 COCH RTN3 IGFBPL1 SH3GLB1 SDSL PRRC2C PPWD1 IPO5 STAMBP YARS1 NACA MCTS1 SHPK EIF3I UBE3A PDCD10 LUM ADGRG6 PRPS2 EIF1AY UBQLN1 CAPZB VPS36 PABPC4 RPS18 VPS37B PGK1 CBX1 DNAJC9 USP9X DYNC1LI2 ASNS METRNL POP7 HSPB1 SMU1 RAB7A RPS6 LIMS1 CAVIN1 RPL27A DPP9 RIF1 CYRIB ACBD3 PFDN1 COPS7B BCAR1 PARK7 GABPA OLFM2 MAP2K2 CDK17 CLIC1 TNPO3 RPLP1 EIF3E ATIC PLIN3 ROCK2 ILK USO1 RUVBL1 HPF1 GTF2F2 QSOX2 RPL14 RAN MBTPS1 RALY COIL YKT6 SCYL2 PAK4 NUDT4 NCAPG TALDO1 TP53RK FTO SEPTIN2 HNRNPA3 LSM6 RANBP3 RANBP1 TOP1 EPHA7 MT1X LDHB F2 ENO2 CD9 SYNCRIP HERC4 TJP1 CLIC4 VCL ESYT2 IGF2BP1 CKB COPS7A CUL4A ISOC1 RTRAF OGT EHD4 HIKESHI PTK2 KHSRP HNRNPA1 RAB3GAP1 GNL1 RSF1 GALK1 RPS3 RRBP1 COL2A1 FN1 PTGES3 SAFB RPL22 TGM2 ADAMTS7 SNX17 UBE2S WDR43 PACSIN3 ILF2 PSMD5 PLAA TSG101 RAB3GAP2 NDRG3 KRT2 EIF4A3 THOC6 ALDH9A1 CNBP RPA1 MCM4 RPS25 FAM124A TRAP1 TARS1 KNTC1 PDLIM7 INTS4 RNASE4 H4C1 TRMT112 FAM3C PPP1R7 SNX27 ATG16L1 A2M MRE11 PSMA5 PCNP SEMA4C INF2 ERH SEMA3C PDLIM1 PSMD9 FN3KRP NUCKS1 CHMP3 LTA4H KLC1 ARPC2 COL12A1 ANGPT2 RTF2 SNRNP40 YWHAQ ASH2L CPSF7 GLMN ARL8A ENSA WDR1 PLRG1 STK38 PRKAR1A PAFAH1B3 PTK7 IGF2R L3HYPDH H3-3A ST3GAL5 IST1 HSPA5 EIF4G2 TKT COL1A1 CNOT1 LCAT SACS DYNLL1 GLRX3 PRKCA PGM3 GPALPP1 STAT1 ISYNA1 GSTP1 ATXN2L EP300 CC2D1A PRKG1 LUC7L2 HSPH1 CAP1 FNBP1L TSLIG3B TRA2B PRPF40A DTYMK SEC13 ADSL GALNT10 DHX9 CLASP2 USP10 BTF3 KRT10 XRCC4 RAP2B VPS13C PFKM PRDX3 TGFBI NUP93 XPNPEP1 PES1 LRRFIP2 EIF2S2 PSMD6 SAP30BP WDR77 EEF1D SF3B4 ZC3H15 DDI2 EIF3J HSPE1 HMGB1 IGF2 EIF3F SNRPD2 MAT2A VPS33A JUP POLR2L NASP PPP2R5D ARPC1B FKBP4 RACK1 OLA1 MINDY3 ISG15 G3BP1 NOLC1 NUDCD1 SKIC3 GSPT1 TUBA1C PUM1 NRF1 CFL1 UROD HSPD1 MCM3 CHST11 RPUSD2 PFN1 PRKAA1 DHX29 COPG1 HSPA4 RPS20 TWF1 RNH1 DST CAPRIN1 AP2M1 NRG1 TUBGCP3 EEF2 RBM25 CTR9 RPL35 SYMPK PRRC2A XPOT PLOD3 EMG1 HP1BP3 RAB6A DNAAF10 TUBB2A TIMP2 EEF1B2 CXCL6 COPS2 PSMC2 PSMC4 STEEP1 HMGA1 RPL10A S100A10 RPL13 SCFD1 SGF29 SNAPIN PSMF1 TPM3 ACAA2 BAZ1B XRCC5 APOH GNE CASK ANXA6 EIF2B2 HNRNPU MTA1 LHPP AKAP8L FBXL18 LSM8 NPLOC4 ANG CYCS EML3 OTUD6B INTS3 TRMT1 APLP2 BRD4 TK1 TP53I3 NUP50 ARPC3 PRDX1 QKI CHMP2A CFAP20 EXOSC4 PARP1 AHCY VAT1 WDR5 LRP1 DCXR CIAO1 CCDC124 PRP4K SGTA TXNL1 VPS26B ATG7 SF1 FRG1 TRAPPC6B COPB2 LCMT1 EIF3L CTBP2 GASK1B NUTF2 STX7 SGTB PLS1 MPST EIF2A PPP1R12A BOLA2 VASP MYEF2 ARL3 PTPN23 GLO1 NOP56 BUD31 BRK1 ITGB1 GALNT4 STXBP3 CPSF1 MMP10 EPN1 KIF5B TOR1B LRRFIP1 ALS2CL SEC23IP CAP2 FARSA DYNC1I2 CCDC80 SMAP1 PLXNB2 EXOSC7 MPI DOCK7 SRP14 ETFA ACTR2 MARCKS MMP15 UFL1 UBE2Z SNRNP70 FNTA GFUS PDCD4 SMARCC2 HNRNPUL2 PSMC6 SMC4 DAZAP1 BECN1 ZFR DHX16 UTRN CLTC PRKACA ARL8B JPT2 EXT2 C9 SEC22B VWA5A SRSF3 CSTF1 PPT1 DNAJC8 PSMD14 SLFN14 EPS15L1 GCFC2 SORD PAK2 DDX21 USP13 BCLAF1 UPF1 CCAR2 OGN BACC1 ACO2 AAR2 GPI ITIH3 GGH FBL HSPA2 OSBP TGFB1 S100A11 UBFD1 CDK5 MAVS POSTN UGP2 QSOX1 MAP7D1 EFHD1 GDI1 GBA1 ATL3 RPIA PTBP1 GPC1 AP3S1 RNF114 PPAT STAM HSPBP1 CYFIP1 EEF1G AP3D1 COL5A1 LDHA MATR3 ARL2 FSD1 RPS17 DCTN1 AP1M1 SRSF6 LRRC57 LMNB1 QDPR PSMA4 CTBP1 EDC4 PPP2R1B ETF1 PRIM1 PLPBP LRRC20 PYCR3 GLG1 NAA20 MTMR9 NUFIP2 TMA16 U2AF2 VCP PPP2CA MANF EEA1 PSMA3 GET4 HDAC2 SUMO1 CCT5 DNPEP AGO2 FUBP3 BAG3 SERPINB6 HDLBP PPP2R1A RPL27 TP53BP1 PPP5C CLASP1 LTBP4 TOP2B ABRAXAS2 NXN RPL28 ELAVL1 AIFM1 METAP2 RPS9 USP8 ANP32B ECPAS NIT2 ADK CHRAC1 NELFE DYNC1LI1 COMP ARHGAP1 IPO9 IAH1 PSMA6 EXOC7 GAK ATP6V1D SMARCB1 RPL5 FIS1 PURB ST6GAL1 NEBL PPP1CC RARS1 OSBPL1A QTRT1 VIM MAGEA4 THOP1 LAMB1 TIMM13 RECQL RUFY1 USP48 PSMB7 SMC6 ANKRD40 CTNNA1 HNRNPLL CMAS LTBP3 CHST3 TRMT61A SUPT5H PEF1 NCS1 KPNA4 PPM1G RPL21 MED4 NIBAN2 EIF3B DRAP1 CHD4 DCTD MRI1 EXOSC5 YAP1 LARP7 CCDC22 ACTN4 THYN1 PPM1F USP39 LARP1 SPAG9 BTF3L4 ZNF622 APEX1 ZC3HAV1L RAVER1 CD109 CKMT1A SNRPA C4A MDH1 B4GALNT1 ACTL6A SYNE2 TRIM25 HSP90B1 TMEM132A CCT3 METTL1 AP1G1 HNRNPF PPIB PSMD8 RBBP5 LASP1 TXN EIF4A1 DRG1 RBM17 CARS2 SPAG7 RBBP7 OSGEP HNRNPAB RPRD1A FBLN1 MACF1 EPHA2 NME1-NME2 G3BP2 RPS6KB1 CLIP1 PITPNB THUMPD1 TOMM20 GCLM PRIM2 TBL3 ACAT1 NUDT21 CBX5 NRDC GATAD2B PUF60 PCBP1 PPP4R3A PLAT CORO1C RABGGTB BPNT1 COPS8 LRRC47 TBCA MVD RAP1B ARHGEF7 EEF1A2 DCPS PRMT1 ARID1B CTSB HIBCH PDCD6IP PELO PPM1A TRIP10 HMCN1 ATP6AP2 HNRNPD EIF4G3 WDHD1 RPL35A TOX4 CTPS2 PGLS RBM8A LTBP1 ADAMTSL1 GIGYF2 OXR1 PCYT1A EIF5 LARS1 PSMD7 IDH1 TRIP12 CHMP1B PSMD2 CCT8 SRP9 RNMT EIF4A2 SNW1 CCT6A PRPF31 THOC1 MAPK3 HDGFL2 PPA2 RAD21 NELFB EFEMP1 TAOK1 MET SUPT4H1 AIMP2 GOT2 CHPF APLP1 TIA1 SDHA DCTN3 TIMP1 MCM6 LSM2 APPL1 NSF FDPS GGA3 GLYR1 MYH10 CHAMP1 SERPINF2 LPP KIF1A HDAC1 BSG PPIH ACTN1 WBP2 YBX3 RRM1 NME3 AHSG PBDC1 ZFAND1 PDIA4 EXOSC9 RPS27A YME1L1 LSM12 NELFA PPIA ALYREF SMAP2 PGAM5 RPL23 HNRNPA2B1 HNRNPA0 API5 ATP5F1A SCAF4 TPI1 PSMC3 STRAP PRPF19 PSMB2 NARS1 RPL17 EML1 CAPN2 PEBP1 SRI RAB1A PAIP1 ZYX PRPF38A SMYD5 CLTB RANBP2 PSME1 DBNL PSMG1 PSME2 USP5 CARM1 SMARCD2 PALLD HNRNPK WDR48 CUL1 COPB1 CTPS1 GRHPR PDXK USP15 SNX5 TFIP11 TENM2 GNA11 PAPOLA RABGGTA TAGLN2 IGF2BP3 GOLPH3 SEPTIN7 DIAPH1 FGG SNX9 TFRC CST3 NSUN2 GRB2 C11orf68 DNAJA2 SARNP WDR89 CCDC6 VPS29 ARPC5 ST13 RNASEH2A RPL12 UBR4 NPM1 SHOC2 PLOD1 CD81 SHC1 NAP1L4 GOLGB1 PTPRS METAP1 TCEA1 NFXL1 ZRANB2 BAIAP2L1 COL18A1 AQR RTCB PYM1 RABL6 DDX46 EDF1 LGALS3 RPL7 POLR2E SF3B1 GMPS IGFBP2 NEK9 DNAJC17 ARMH3 YBX1 SETD3 PSMA7 POLR1C LMNB2 LUC7L3 THRAP3 GNAI1 MRC2 EXOSC1 MPG IWS1 THBS1 LAMB2 ME2 IMPA1 NAP1L1 RAE1 TPR RRP12 SF3B6 GALNT16 RBM10 TPP2 AMPD2 EPB41L2 SEPTIN6 RPL37A KPNB1 MAP4 XRN2 WASHC4 CDC37 IQGAP1 PSMB5 GPC3 BLVRA EIF1AX ZC3HAV1 KIF11 AK1 SERPINE1 COPE METTL3 ADAM10 PDS5B STK24 CLTA LYPLA2 AIMP1 YEATS4 SPR TIAL1 PFDN2 DEK CMTR1 AGRN ATXN10 NHEJ1 NDUFA8 CRK OPA1 TWF2 MOV10 FJX1 CNOT4 KDM3B NFYC PCNA GSTK1 PRDX6 COPS4 GYG1 PFKL PFN2 CSE1L GRN AVL9 MIF ECHDC1 HSPA13 UCHL5 FLII PSMD13 SEC31A MGAT1 UBAP2 TMPO CHMP4B SSB CLINT1 NRBP1 HIP1 AP3M1 GMPPB TARDBP CAPZA1 STIP1 PHF5A ZNF706 UGDH PCOLCE2 HNRNPL GC RPL6 ACSS2 AK2 DDX18 RIOX2 CPOX ZNF207 SRSF9 CFL2 DDAH2 PATL1 APRT FLNB COL3A1 KRT1 GTF2I CWF19L1 KARS1 MVP CPNE1 HNRNPM LYPLAL1 IPO7 ITPA TBC1D15 SUB1 EIF3H RBM39 ATP6V1E1 DCTN4 FSTL3 PACSIN2 NAA50 PBK TPT1 PPIL2 PTP4A2 NANS HNRNPC TCOF1 SEMA3F NUMBL SMC3 TLE1 RPS26 EIF3K ATP6V1A POLA2 HSPA8 IRGQ BABAM2 ANKMY2 DNM1L RNPS1 DYNLT1 LANCL1 UBE2L3 RBM3 TUBB2B LNPEP ADAR HNRNPR GSN CLEC3B MICAL1 CRIP2 SKIC8 HSPA4L PSMB1 A1BG NUP155 TNPO1 ADISSP BNC2 EWSR1 PSMB4 ENY2 IRF2BPL FARP1 PAM IGBP1 NMT1 SEPTIN9 ACTR3 ATRIP PFDN5 MDC1 MDH2 PSMD1 NCOA5 ALDOC ARL6IP1 SPAST RPS15A YWHAZ HK1 LONP1 AIDA CORO1A CSTB PLG MTDH UBQLN2 CD2AP MVB12B C7 CORO1B NUDC MTHFD1 ARMC6 VTN ALDOA RPS7 CCT2 RNF20 AARS1 GAPDH GAMT FMOD SF3A2 STXBP1 CHD2 MOB3A PYGL TIGAR QRICH1 XPO1 RPL18A ARHGAP17 GARS1 PWP1 SNRPF RCC1 H1-0 PSMG2 CUX2 GFPT1 RMDN1 DDX42 PPP1CB ELOB NCSTN BASP1 PACS1 SMARCD1 UBAP2L GET3 FAM50A ACAP2 PSMD3 FGF20 TBCB DUSP3 ADRM1 TUBA1A EIF2S3 NSFL1C UBE2V1 SRP68 PXN EXOSC2 PRPSAP1 RPL4 FLNA RPAP3 COMMD3 ANXA2 SMARCC1 PLEC CSK DHX15 GDI2 USP11 COPA BAG5 DDX6 LUZP1 WASL BUB3 DCTN6 NUDCD2 UACA MORF4L1 RAC1 STK26 POLR2A TGFB2 TEX30 VTA1 AHSA1 BLVRB EIF4G1 SND1 HSP90AB1 SIN3A FAT1 ACAT2 PRPS1 KIF2C EPHA4 QARS1 EIF3A TUBB PGM1 ZW10 EIF3M SNRPD1 ROBO1 SLK ACP1 CHID1 INTS13 XRCC1 GGPS1 EIF3C HSPA14 FKBP5 SMS POLR1F PAFAH1B1 HMOX1 UAP1 GEMIN5 VAPB CMPK1 ARPC4 GFPT2 LAP3 SARS1 TFG SZRD1 CUTC LZTFL1 GIT1 CNN2 CLPB PLCG1 MAPT DYNC1H1 HOOK3 TBCD EED PML KTN1 PPP1R10 YWHAG PDRG1 PDIA3 UBLCP1 MBNL1 TRMT5 NFATC2IP IARS1 ARF5 RAB4A MED18 NOP2 CPSF2 POLD1 PHF14 ST3GAL2 HINT1 ARFGAP2 VPS45 CHMP4A AFP PPIL4 CARS1 UBE2K CRMP1 RPLP2 GDF15 UNC45A PLS3 SRM SEC24C STAT5B PPID ATG5 ADGRE5 EHD1 SMC1A DCTN2 MTREX MMP11 MAP1B PPP1CA SMARCA1 GTF2A2 FHL2 CAD HMGB2 CERT1 CSTF3 COTL1 VBP1 CHST14 GOLGA4 MRTO4 BRD2 UBQLN4 COMMD6 MGAT5 CRLF1 PSMB3 GNB1 NUDT5 COL1A2 MDK PUS1 H1-5 TRIM33 TTI1 ZC3H14 MEAK7 LSM4 GTF3C3 DNAAF5 GNAS COPG2 MSN NOP58 DSTN STRN F10 TENM3 KIF4A PPFIBP1 WDR13 IGF2BP2 PIN1 SRRT DDX3X ASRGL1 LSM3 KNG1 SEC24B SMC2 AGFG1 PRPSAP2 PARN SERPINF1 RPS2 DTD1 DDB1 WTAP PFAS PMM2 NECAP2 ASPSCR1 CBFB RPL7A SWAP70 PICALM SNRPB2 PAF1 SAFB2 USP7 MTMR6 HBA1 CCT7 ADSS2 DUT C5 AKAP12 POLR1D RPS23 PFKP ATP6V1B2 PIN4 CUL4B UMPS POLR2H MVB12A MCMBP ARID3A SEPHS1 EIF6 FKBP1A GPHN VPS26A DNM2 APOB ANK2 XPO5 RPLP0 ENO1 VAC14 MYH14 TUT4 HABP2 GNPNAT1 PZP CAPN1 EML4 RRP9 PCOLCE ACTBL2 ANXA1 ARID1A IFT27 SEPTIN11 NUP58 SLC3A2 PAICS AGO1 CDC40 NAE1 PLCG2 TSLIG3A KPNA3 TBC1D5 AHNAK2 TTC1 UFM1 PSIP1 PYGB CSTF2T SCLY TCP1 PSMC1 GLA HECTD1 VPS28 UNK HMGB3 HLA-A CHMP1A TBL1XR1 MTAP NONO SUGT1 COPS3 TMOD3 ARPC5L ARHGDIA STRN3 SEMA3D TFPI NUP54 VAPA THBS3 RPL10 PDCL3 NAA15 RAB5A ATP6V1C1 PSMC5 VPS52 WARS1 FSCN1 VPS35 CFI TTLL12 FXR1 GMPR2 STK3 TSN TOM1L1 CDC42 ARCN1 CHERP NCDN LGALS1 DDX1 POLR1G DARS1 ABCE1 PTPN11 GART VPS25 SSRP1 CCN2 DNAJC7 CWC27 FUBP1 HARS1 KDM1A MACROH2A1 HMGCS1 THY1 SERPINH1 ILF3 IGFBP4 FARSB STAM2 HMGA2 TCP11L1 CRKL IREB2 PSAT1 G6PD CAMK2D EIF4H SEC16A SF3B3 CHORDC1 SLTM NLE1 YLPM1 TPD52L2 ABHD14B EIF4E KRT9 PHGDH XRCC6 HSPG2 PAFAH1B2 ELMO2 UBE2E1 SRA1 TUBA4A CSTF2 HNRNPH1 U2SURP CIAPIN1 EFHD2 PSAP SEMA3A SBDS RPS21 NCAPD2 ATG3 ACTR10 GTF3C4 PRPF8 PRPF4 YTHDF2 ATP1A1 MFGE8 MGMT PITPNC1 CLU KLC2 POLR1A IGFBP3 RPS13 NUCLEOLIN TUBB4B WWOX GNAI3 RNF2 BMP4 SRRM2 RUVBL2 MAP2K1 KIF23 HAT1 DKK1 ITIH2 CAND1 TXLNA HBB MYL6 PAPSS1 ADGRL2 C3 ACOT7 MTA2 PDS5A PRKDC PCBP2 DNAJB1 NELFCD DENR RAB2A RABGAP1 KHDRBS1 PABPC1 DR1 SFPQ RAD50 RPS12 PRRC1 BUD23 PSPC1 EIF2B3 COPZ1 GNA13 HDGFL3 EIF2B4 PITRM1 PREP RBMX PARVB ABCF1 RPL18 DNAJA1 KDM4A CRYL1 LSM7 RPL36
